Paper: PMC4447403
Source: Rummagene, which extracts columns of genes from supplementary tables. Genes are given as human symbols even where the study used another organism, and not in the table's order.

Column: pone.0126522.s011.xlsx-SI_table_4_Taqman_primers_list-Unnamed_4
Caption: VIM, CD44 as well as other genes previously associated with stemness (S5 Fig and **S4 Table**)  (Related to Figs 3D–3F and 5B): Taqman primer list.List of the Taqman assays used for single cell and 100 cell qPCR analyses shown in Figs 3 and 5 are indicated and their order numbers (Life Technologies) are shown.(XLSX)  Click here for additional data file
Genes (44): ABCA6, AR, B2M, CD24, CD44, CDH1, CDH2, CDKN1B, CHI3L1, CRYAB, CTNNB1, CXCL1, DCN, EPCAM, ERBB2, ESR1, FN1, FOXO1, GAPDH, ID2, IL1B, IL1R1, KRT5, LCN2, MGP, MMP7, MYC, NANOG, NRG1, PCOLCE, S100A8, S100P, SLPI, SNAI1, SNAI2, SOX2, SULF1, TNFRSF11B, TNFSF10, TP63, VIM, WNT5A, ZEB1, ZEB2

Column: pone.0126522.s009.xlsx-SI_table_2_prognostic_gene_sets-Unnamed_1
Caption: the E clones versus M clones (designated E_HMLER and M_HMLER gene sets, S1 and **S2**)  (Related to Fig 2): Signatures used for Kaplan-Meier analyses.EM gene sets were derived from HMLER (S1 Table) or from published gene sets derived from parental epithelial versus mesenchymal HMLE cells [22] or lung cancer mesenchymal versus lung cancer epithelial cell lines [38]. For HMLE gene sets mesenchymal HMLE cells had been generated by transduction with vectors encoding siCDH1, TWIST, GSC, SNAI1 or by treatment with TGFβ and E_HMLE genes were originally named EMT-DOWNREGULATED and M_HMLE genes were originally designated as EMT_UPREGULATED. For the lung E and M gene sets genes had been derived from microarrays from 93 lung cancer cell lines by comparing groups of cells with high VIM and low CDH1 (mesenchymal genes) and low VIM and high CDH1 (epithelial genes). Our EM gene sets were composed from the respective 30 or 12 most extremely expressed E genes and 30 or 12 M genes, to derive the EM signatures of 60 genes or 24 genes. The PCNA-metagene was derived by correlation expression analysis with expression of PCNA from >1200 breast cancer microarrays using the GOBO online tool (http://co.bmc.lu.se/gobo/)[39], while mammaprint [38] and NOS-TFs (targets of NANOG, OCT4 and SOX2 that are transcription factors themselves)[46] were derived from the literature.(XLSX)  Click here for additional data file
Genes (58): ALDH1A3, ANXA8, CADM3, CD24, CDH1, CKMT1B, COL17A1, COL1A1, COL5A2, COL6A1, COL6A2, DCN, EPCAM, FAM20A, FBLN5, FGFBP1, FST, FXYD3, GGT5, GNG11, GPM6B, GREM1, HHIP, IL1B, ITGBL1, KCNMA1, KLK10, KLK5, KLK8, KRT14, KRT17, KRT5, KRT6A, KRT6B, KRT6C, LAD1, LAMA3, LTBP1, NR2F1, NTSR1, PAMR1, PCOLCE, PDGFRL, PTX3, S100A14, S100A8, SAA1, SDC2, SFRP1, SLPI, SNED1, SPINT2, SPRR1B, STXBP6, SULT1B1, TFPI, TP63, WNT5A

Column: pone.0126522.s009.xlsx-SI_table_2_prognostic_gene_sets-Unnamed_4
Genes (54): ABCA12, ANXA8, ANXA8L1, BDKRB2, BIN1, CCN2, CDH11, CDH2, CDS1, COL1A2, COL3A1, COL5A2, DCN, DLC1, ENPP2, FBLN5, FBN1, FERMT2, FGFBP1, GREM1, IGFBP4, IL4R, JUP, KCNK1, KRT14, KRT18, LRRC1, MMP2, MYL9, NECTIN3, NEFM, OLFML3, PERP, POSTN, PRKCH, PRR16, PRRX1, PTGER2, RGL1, RGS4, RHBDF2, RHOD, ROR1, RPS6KA1, SLC6A8, SMPDL3B, SNX10, SPOCK1, SRGN, STAP2, THBD, TP63, ZBED2, ZEB1

Column: pone.0126522.s009.xlsx-SI_table_2_prognostic_gene_sets-Unnamed_7
Genes (60): ACP3, ADAM23, ADAMTS1, AFF3, AGR3, AK5, AKAP12, ALDH3B2, ALPK2, ANGPTL2, ANK3, ANKRD1, ANKRD22, ANTXR1, ANXA6, ANXA9, AOX1, AP1M2, AP1S2, AQP3, ARHGAP8, ARHGDIB, ARMCX1, ATP2C2, ATP8B2, ATP8B3, AXL, B3GNT3, BDNF, BICC1, BICDL2, BLNK, BMERB1, BNC2, BSPRY, C11orf52, C1S, C1orf116, C1orf210, CAP2, CCL2, CD24, CDH1, CDH11, CDH2, CDH3, CDH4, CDS1, CEACAM5, CEACAM6, CGN, CKMT1B, FAM171A1, GLIPR2, INAVA, MISP, POPDC1, PRR15L, TTC39A, ZCCHC24

Column: pone.0126522.s009.xlsx-SI_table_2_prognostic_gene_sets-Unnamed_10
Genes (23): COL1A1, COL5A2, COL6A1, EPCAM, FAM20A, FBLN5, FGFBP1, GNG11, ITGBL1, KLK10, KLK8, KRT5, KRT6A, KRT6B, KRT6C, LAD1, LTBP1, PCOLCE, S100A14, SLPI, SPINT2, SULT1B1, TFPI

Column: pone.0126522.s009.xlsx-SI_table_2_prognostic_gene_sets-Unnamed_11
Genes (23): ALDH1A3, CDH2, COL1A2, COL3A1, DCN, ENPP2, EPCAM, FBLN5, FST, GREM1, KLK10, KLK7, KRT15, NID1, PI3, POSTN, PTX3, RGS4, S100A8, SERPINB2, SLPI, SPRR1A, SPRR1B

Column: pone.0126522.s009.xlsx-SI_table_2_prognostic_gene_sets-Unnamed_12
Genes (24): CA9, CAMK2B, CCND2, COL1A2, COL3A1, CXADR, DCN, ENPP2, ESRP2, FBN1, FGFR3, GREM1, KLK10, MYL9, NID1, OLFML3, POSTN, SAA1, SERPINB2, SLPI, SPRR1A, SRGN, UCHL1, WNT5A

Column: pone.0126522.s009.xlsx-SI_table_2_prognostic_gene_sets-Unnamed_13
Genes (23): ANXA8, ANXA8L1, CDH3, COL1A2, COL3A1, COL5A2, DCN, EPCAM, FBN1, FGFBP1, GREM1, IGFBP3, IGFBP4, KRT17, KRT5, KRT6B, NID1, NR2F1, POSTN, PRR16, S100A14, SPRR1B, ZBED2

Column: pone.0126522.s009.xlsx-SI_table_2_prognostic_gene_sets-Unnamed_14
Genes (24): ANXA3, CCND2, CDC50B, COL1A2, COL3A1, COL5A2, DCN, ENPP2, EPCAM, ESRP2, FBLN5, FGFR3, GREM1, NID1, PCOLCE, POSTN, RAB25, RGS4, SAA1, SERPINB2, SLPI, SPRR1A, SRGN, UCHL1

Column: pone.0126522.s009.xlsx-SI_table_2_prognostic_gene_sets-Unnamed_15
Genes (24): CDH11, CDH2, COL1A2, COL3A1, CXADR, DCN, EPCAM, ESRP1, FBLN5, FBN1, FGFR3, FST, GREM1, KLK10, POSTN, PRRX1, RAB25, SERPINB2, SLPI, SPOCK1, SPRR1A, SPRR1B, TNFAIP6, UCHL1

Column: pone.0126522.s009.xlsx-SI_table_2_prognostic_gene_sets-Unnamed_18
Genes (37): ARID1B, COMMD3, EOMES, FOXO1, HESX1, HHEX, HMG20A, IFI16, IRX2, JADE1, JARID2, KAT6A, KLF5, MED12, MLLT10, MSC, NANOG, NFE2L3, PHF8, POLR3G, POU5F1, PRDM14, REST, SALL1, SOX2, STAT3, TAF12, TAL1, TBL1XR1, TCF20, TCF7L1, TLE3, ZEB2, ZFP36L1, ZIC1, ZIC2, ZIC3

Column: pone.0126522.s009.xlsx-SI_table_2_prognostic_gene_sets-Unnamed_21
Genes (59): ADGRG6, ALDH4A1, AP2B1, BBC3, CCN4, CDC42BPA, CDCA7, CENPA, CMC2, COL4A2, DCK, DHX58, DIAPH3, EBF4, ECI2, ECT2, EGLN1, ESM1, EXT1, FGF18, FLT1, GMPS, GNAZ, GPR180, GSTM3, IGFBP5, KDM7A, LIN9, LPCAT1, MCM6, MELK, MMP9, MSANTD3, MTDH, NDC80, NMU, NUSAP1, ORC6, OXCT1, PALM2AKAP2, PITRM1, PLAAT1, PRC1, QSOX2, RAB6B, RASSF7, RECQL5, RFC4, RTN4RL1, RUNDC1, SCUBE2, SERF1A, SLC2A3, STK32B, TGFB3, TMEM74B, TSPYL5, UCHL5, ZNF385B

Column: pone.0126522.s009.xlsx-SI_table_2_prognostic_gene_sets-Unnamed_24
Genes (112): ATAD2, BCCIP, BRIX1, CBX3, CCNB1, CDCA3, CDCA8, CENPA, CENPN, CENPU, CEP55, CFAP20, CHCHD2, CHCHD3, CKS1B, CKS2, CMAS, CMC2, CSTF1, DBF4, DCUN1D1, DDX47, DERL1, DSCC1, DSN1, E2F8, EBNA1BP2, EBP, ECT2, ENOPH1, ENY2, ERCC6L, EXOSC4, FBXO5, FEN1, GINS1, GINS2, GINS3, GLRX2, GMNN, GMPS, GTPBP4, H2AZ1, HMGB2, HSPA14, HSPE1, INTS13, KCMF1, KIF18A, KIF18B, KLHL7, MAD2L1, MELK, MMADHC, MRPL11, MRPL13, MRPL15, MRPL3, MRPL39, MRPL42, MRPS33, MTCH2, MTERF3, MYNN, NCAPG, NDUFB2, NOL11, NPM1, NUP37, NUSAP1, NXT1, PAICS, PARPBP, PBK, PCLAF, PCNA, PDCD5, PDIA6, POLR2K, POLR3K, POMP, PPA1, PRC1, PSMC3IP, PSMD10, RACGAP1, RBX1, RINT1, RMDN1, RPL26L1, SAE1, SLC25A32, SNRPD1, SNRPG, TBCB, TCP1, TDP1, TIMM17A, TMEM14A, TMEM177, TPRKB, TSEN34, TTC27, TXN, UBE2V2, UTP11, UTP14A, VBP1, WDR12, YEATS4, YWHAQ, ZNF706

Column: pone.0126522.s009.xlsx-SI_table_2_prognostic_gene_sets-Unnamed_27
Genes (66): ABCA12, ALOX15B, ANXA3, ANXA8, ANXA8L1, BDKRB2, BIK, CDH3, CDS1, CELSR2, COL17A1, E2F5, ELMO3, EPHA1, ERMP1, F11R, FAT2, FGFBP1, FZD3, GJB3, GLS2, GNAL, IFI30, IL1RN, IL4R, ITGB4, JUP, KCNK1, KIAA0040, KRT14, KRT18, KRT5, KRT6B, LAD1, LRRC1, MST1R, MYO1D, NEFM, NUP62CL, PERP, PLS1, POLR3G, PRKCH, PRSS8, PTPN3, RHBDF2, RHOD, RPS6KA1, RTEL1, SERPINB1, SH2D3A, SLC6A8, SMPDL3B, SNCA, SNX10, SPINT2, STAC, STAP2, THBD, TMPRSS11E, TNFRSF6B, TP63, TSPAN1, WWC1, ZBED2, ZNF165

Column: pone.0126522.s009.xlsx-SI_table_2_prognostic_gene_sets-Unnamed_30
Genes (72): BIN1, CCDC92, CCN2, CDH11, CDH2, CDKN2C, CHN1, COL1A2, COL3A1, COL5A2, CREB3L1, DCN, DDR2, DLC1, DNAJB4, DPT, ENOX1, ENPP2, FAP, FBLN5, FBN1, FERMT2, FILIP1L, FSTL1, GLYR1, GREM1, HAS2, HS3ST2, IGFBP3, IGFBP4, KANK2, KRT81, LMCD1, LTBP2, MLPH, MME, MMP1, MMP2, MYL9, NECTIN3, NID1, NR2F1, OLFML3, PCOLCE, PDGFC, PMP22, POSTN, PPM1D, PRR16, PRRX1, PTGER2, RGL1, RGS4, ROR1, SCCPDH, SEMA5A, SPOCK1, SRGN, STARD13, STC1, SYNC, TAGLN, TBX3, TGFB1I1, TNFAIP6, TPM1, TRAM2, UGDH, VIM, WNT5A, XYLT1, ZEB1

Column: pone.0126522.s009.xlsx-SI_table_2_prognostic_gene_sets-Unnamed_33
Genes (161): ACP3, ADGRF1, AGR3, ALDH3B2, ANK3, ANKRD22, ANXA9, AP1M2, AQP3, ARHGAP8, ARHGDIB, ATP2C2, B3GNT3, BICDL2, BLNK, BSPRY, C11orf52, C1orf116, C1orf210, CD24, CDC50B, CDH1, CDH3, CDS1, CEACAM5, CEACAM6, CGN, CKMT1B, CLDN4, CLDN7, CNKSR1, CNTNAP2, CTAGE4, DAPP1, DENND2D, DMKN, DSC2, DSP, EHF, ELF3, ELF5, EPN3, EPPK1, ERBB3, ERP27, ESRP1, ESRP2, FA2H, FAAH2, FAM110C, FBP1, FGD2, FGFBP1, FUT1, FUT3, FXYD3, GALNT3, GCNT3, GJB6, GOLT1A, GPR87, GPX2, GRAMD2A, GRHL1, GRHL2, HOOK1, HS3ST1, HS6ST2, IL1RN, ILDR1, INAVA, INPP4B, IRF6, ITGB6, KLK10, KLK5, KLK6, KLK8, KRT16, KRT19, KRT5, KRTCAP3, LAMA3, LAMB3, LAMC2, LCN2, LCP1, LIPG, LRATD1, LRATD2, MAL2, MAP7, MAPK13, MARVELD2, MARVELD3, MB, MBNL3, MISP, MPP7, MUC20, MYH14, MYO5B, NECTIN4, NPNT, OR2A4, OVOL2, PAK6, PKP3, PLA2G10, POU2F3, PPL, PPP1R14C, PROM2, PRR15, PRR15L, PRSS8, PTAFR, RAB25, RAPGEF5, RASEF, RASGEF1B, S100A14, S100A8, S100A9, S100P, SACK1A, SCEL, SCNN1A, SERPINB5, SH2D3A, SH3YL1, SLC6A14, SLPI, SORBS2, SPINK5, SPINT1, SPINT2, SPRR1A, SPRR1B, SPRR3, ST14, STEAP4, STX19, SYK, SYT7, TMC4, TMC5, TMEM125, TMEM45B, TMPRSS11E, TMPRSS13, TMPRSS4, TOX3, TRIM29, TSPAN1, TTC22, TTC39A, TTC9, VTCN1, WDR72, WFDC2

Column: pone.0126522.s009.xlsx-SI_table_2_prognostic_gene_sets-Unnamed_36
Genes (147): ADAM23, ADAMTS1, AFF3, AK5, AKAP12, ALPK2, ANGPTL2, ANKRD1, ANTXR1, ANXA6, AOX1, AP1S2, ARMCX1, ATP8B2, ATP8B3, AXL, BDNF, BICC1, BMERB1, BNC2, C1S, CAP2, CAVIN1, CCL2, CCN2, CDH11, CDH2, CDH4, CHN1, CLDN11, CLIP3, CMTM3, COL12A1, COL1A2, COL3A1, COL4A1, COL5A1, COL5A2, COL6A1, COLGALT2, CPA4, CYBRD1, DAB2, DIO2, DKK3, DLC1, DOCK10, DPYSL3, EDIL3, ELOVL2, EML1, EMP3, EPB41L5, EPDR1, EVI2A, F2R, FAM171A1, FAT4, FBN1, FGF2, FGF5, FGFR1, FHL1, FLRT2, FSTL1, GFPT2, GLIPR1, GLIPR2, GNB4, GNG11, GPC6, GPR176, GREM1, GSDME, HAS2, HEG1, HS3ST3A1, HTRA1, IGFBP7, IL13RA2, JAM3, KIRREL1, LAMA4, LGALS1, LHFPL6, LIX1L, LOX, MAP1B, MMP2, MRAS, MSRB3, NAP1L3, NAV3, NDN, NEGR1, NEXN, NID1, NRG1, NUDT11, P3H2, PAPPA, PDE7B, PLAGL1, PMP22, PNMA2, POPDC1, POPDC3, POSTN, PRKD1, PRR16, PTGIS, PTX3, RBM24, RBMS3, RBPMS2, RECK, RFLNB, RFTN1, SERPINE1, SIRPA, SLC2A3, SLC47A1, SPARC, SRGN, SRPX, ST3GAL2, SUSD5, SYDE1, TBXA2R, TCF4, TGFB2, TMEM158, TMEM47, TNFRSF19, TRPA1, TTC28, TTLL7, TUB, TUBA1A, UCHL1, VIM, WIPF1, WNT5B, ZCCHC24, ZEB1, ZEB2, ZFPM2

Column: pone.0126522.s008.xlsx-SI_table_1_EM_HMLER_150_genes-Unnamed_1
Caption: single cell-sorting we generated morphologically stable (> 20 passages) CD24+/CD44-(E) clones and CD24-/CD44+(M) clones (**S1**)  (Related to Fig 1): E_HMLER (150) and M_HMLER (150) signatures.The 150 most differentially expressed HMLER genes associated with respective E or M morphology were derived from relative expression of grouped stable morphological E versus morphological M clones, respective fold expression between grouped E and M clones is shown in brackets (Limma, adjusted p-value < 0.01).(XLSX)  Click here for additional data file
Genes (138): ABLIM1, ADAM8, ADGRG1, AFAP1L2, AJAP1, ALDH1A3, ANO1, ANXA3, ANXA8, AP1M2, AQP3, ARHGAP25, ARHGEF16, B3GNT3, BDKRB2, BIK, CADM1, CBLC, CCND2, CD24, CDC50B, CDH1, CDH16, CDS1, CKMT1B, CNTNAP2, COL17A1, CRYBG2, CST6, CSTA, CTSV, DAPP1, DHRS3, DMKN, DRC11, DSC2, DSC3, DSG3, DSP, EFNA1, EPCAM, EPN3, ESRP2, EXPH5, F11R, FBXO2, FEZ1, FGFBP1, FGFR3, FHOD3, FST, FUT3, FXYD3, GIPR, GJB5, GPR87, HES2, HS3ST1, HS3ST2, IGSF9, IL18, IL1A, IL1B, IL1R2, INHBA, IRF6, ITGB6, JUP, KCNK1, KLK10, KLK5, KLK7, KLK8, KRT14, KRT15, KRT16, KRT17, KRT18, KRT5, KRT6A, KRT6B, KRT6C, LAD1, LAMA3, LAMC2, LRATD2, MAL2, MAP7, MAPK13, MBP, MMP9, MNX1, MOB3B, MST1R, MTSS1, NFE2L3, OVOL2, PDPN, PHACTR3, PI3, PPP1R14C, PRKCZ, RAB11FIP4, RAB25, RHOD, RIPK4, S100A14, S100A7, S100A8, S100A9, S100P, SAA1, SAA2, SACK1A, SCNN1A, SERPINB2, SFRP1, SLC35F3, SLPI, SNX10, SORT1, SPINT1, SPINT2, SPRR1B, SULF2, SYK, SYT8, TACSTD2, TFCP2L1, TMEM40, TMPRSS4, TNNI2, TNS4, TP63, TPD52L1, TRIM29, WWC1, ZBED2

Column: pone.0126522.s008.xlsx-SI_table_1_EM_HMLER_150_genes-Unnamed_7
Genes (124): ABCA6, ABI3BP, ADGRA2, ADGRG2, ANXA6, AOX1, ARHGAP22, ATP8B2, BACE1, BATF3, BIN1, CADM3, CALHM2, CCN2, CDH11, CDH2, CHST2, CLEC3B, CMKLR1, COL1A1, COL5A2, COL6A1, COL6A2, COL8A1, COLEC12, COPZ2, CPQ, CYFIP2, DCN, DLC1, DOCK4, DPYSL3, DUSP1, EBF1, EDNRA, EML1, ENPP1, ENPP2, FADS2, FAM20A, FBLN1, FBLN5, FBN2, FGFR1, FKBP7, GAMT, GFPT2, GGT5, GLIS1, GNG11, GPM6B, GREM1, HAS2, HHIP, IFI44L, IGFBP4, IGFBP7, ITGA7, ITGBL1, JAM2, JAM3, KCNMA1, LOXL1, LSP1, LTBP1, MAP1B, MFAP4, MLPH, MME, MXD4, NID2, NR2F1, NTN4, NTSR1, OLFML3, P4HA3, PAG1, PAMR1, PCOLCE, PDGFRB, PDGFRL, PDLIM3, PLEKHG4, PLPP3, PLXND1, PMP22, PPARG, PPP1R3C, PROS1, PRRX1, PTGFR, PTX3, RDH5, RGL1, RGS17, RGS4, RNF175, ROR1, RPS6KA2, SDC2, SEMA5A, SERPINE1, SERPINF1, SLC1A1, SLIT3, SNED1, SPARC, SPOCK1, STXBP6, SULT1B1, TBL1X, TBL1Y, TDRD9, TFPI, TIAM2, TMEM44, TNFAIP6, TNS2, TNS3, VIM, WIPF1, WNT5A, WNT5B, ZBTB16
